Gene lists read by software from the paper's tables and supplementary files (Rummagene). Names were converted to human gene symbols, whatever the organism studied; row order is not kept.

Genes (16): CCL5, CD27, CD8A, CMKLR1, CXCL9, CXCR6, GRN, HLA-DQA1, HLA-DRB1, HLA-E, IDO1, LAG3, NKG7, PSMB10, STAT1, TIGIT
Column: main.nxml--GEP
Caption: correlation between FAT1/2/3/4 and GEP genes in LUSC compared to LUAD with TCGA database (**Table 2**)  GFP gene expression associated with LRP1B and FAT mutations in LUAD and LUSC. Cor, R value of Spearman's correlation; Purity, correlation adjusted by purity. *p<0.1, **p<0.01, ***p< 0.001CD274 (PD-L1)CD276 (B7-H3)CCL5CD27CD8ACMKLR1CXCL9CXCR6IDO1LAG3NKG7PDCD1LG2 (PDL2)PSMB10HLA-DQA1HLA-DRB1HLA-ESTAT1TIGITGEP

Paper: PMC9335390
